Paper: PMC9095616
Source: Rummagene, which extracts columns of genes from supplementary tables. Genes are given as human symbols even where the study used another organism, and not in the table's order.

Column: 43856_2022_114_MOESM1_ESM.docx-2-Synonym
Caption: The present study analyzed samples from a total of **1**  Supplementary information
Genes (27): ARMC9, CSPG4, MAGEA10, MAGEA12, MAGEA3, MAGEA6, MAGEB2, MAGEC2, MAGED1, MAGED2, MAGED4, MAGEE1, MAGEF1, MAGEH1, MIA2, MIA3, MORC2, MORC3, MORC4, NSMCE3, PAGE2B, PMEL, PRAME, PRAMEF22, SAGE1, SS18, TPTE

Column: 43856_2022_114_MOESM1_ESM.docx-4-Synonym
Caption: The present study analyzed samples from a total of **1**  Supplementary information
Genes (12): ARMC9, CSPG4, MAGEA3, MAGED1, MAGED2, MAGEE1, MIA2, MIA3, MORC4, PMEL, PRAMEF22, SAGE1
